Source: Rummagene, which extracts columns of genes from supplementary tables. Genes are given as human symbols even where the study used another organism, and not in the table's order.

Genes (10): GRIA1, GRIA2, GRIA4, GRIK1, GRIK3, GRIK5, GRIN1, GRIN2A, GRIN2B, GRIN3A
Column: fphys-14-1280553.nxml--Gene_name; fphys-14-1280553.nxml--Gene
Caption: from 27.25% to 90.46%, and it ranged from 23.96% to 50.76% with vertebrate iGluRs (**Table 3**)  Percentage of Identity(I) of C.gigas iGluRs with selected iGluRs proteins in other speciesGRIN3AGRIK3GRIA2GRIK2-likeGRIN2BGRIK1GRIA4GRIK5GRIA1GRIA1-likeGRIN2AGRIN1

Paper: PMC10642201
